Gene lists read by software from the paper's tables and supplementary files (Rummagene). Names were converted to human gene symbols, whatever the organism studied; row order is not kept.

Genes (28): AKT1, ATM, BCL11B, BRAF, CNOT3, CTCF, EED, ETV6, EZH2, FAT1, FAT3, FBXW7, FLT3, GATA3, IKZF1, JAK1, JAK3, KRAS, NF1, NOTCH1, NRAS, PHF6, PTEN, RUNX1, SETD2, SUZ12, TP53, WT1
Column: 41698_2026_1645_MOESM3_ESM.xlsx-P-LP_VARIANTS-gene

Paper: PMC13809169
